Source: Rummagene, which extracts columns of genes from supplementary tables. Genes are given as human symbols even where the study used another organism, and not in the table's order.

Genes (325): ABCC12, ACRV1, ACSBG2, ACTRT1, ACTRT2, ADAD1, ADAM20, ADAM30, ADCY10, ADGRF3, AKAP3, AKAP4, ALYREF, ANKAR, ANKRD31, ANKRD53, ANKRD60, ARHGEF33, ATF7IP2, ATP6V1E2, ATP8B3, AURKC, AXDND1, BARHL2, BPI, BPIFA3, BTBD16, BTG1, C10orf120, C12orf42, C12orf71, C16orf78, C16orf86, C17orf107, C1S, C1orf105, C1orf141, C1orf185, C20orf141, C2orf78, C2orf92, C4orf17, C4orf51, C5orf47, C9orf153, CA6, CABS1, CACNG5, CAPZA1, CAPZA3, CATSPER1, CATSPER3, CATSPERG, CBY2, CCDC110, CCDC121, CCDC158, CCDC169, CCDC172, CCDC178, CCDC185, CCDC192, CCDC196, CCDC54, CCDC7, CCDC70, CCDC83, CCIN, CCNB1IP1, CCNB3, CEP112, CFAP107, CIMIP1, CIMIP4, CIMIP7, CLDN34, CLHC1, CMTM2, COL2A1, COX8C, CPA5, CSTL1, CXorf66, CYLC1, CYLC2, CYP2J2, DCDC2C, DDI1, DEFB118, DEFB135, DEMA1, DGKK, DMRT1, DMRTB1, DMRTC2, DNAAF6, DNAJB8, DNAJC5B, DNAJC5G, DNMT3B, DPPA3, DRC11L, DUSP21, DYNLT5, DYRK4, EFCAB3, ESX1, ETV2, FABP9, FAIM, FAM170A, FAM186A, FAM187A, FAM194C, FAM227B, FAM228A, FBXO39, FBXO43, FBXW12, FSCB, FSHR, FSIP2, FTHL17, GALNTL5, GALP, GAREM2, GARIN1B, GARIN2, GARIN3, GARIN4, GK2, GLT6D1, GML, GTSF1, H1-7, H2AC1, H2AP, H2BC1, HELT, HFM1, HMGB4, HMX1, HORMAD1, HORMAD2, HSD17B3, IL31, IQCF1, IQCF6, IQCH, IQCM, IZUMO2, IZUMO3, JKAMP, KIAA1210, KIF2B, KLF17, KRT24, L3MBTL4, LELP1, LHX8, LRCOL1, LRRC69, LRRC72, LRRC74A, LRRC9, LRRIQ3, LRRIQ4, LYPD4, MAGEB16, MAGEB18, MAGEB5, MBD3L1, MED10, MEIKIN, MEIOSIN, MGAT4D, MROH9, MS4A13, MS4A5, MYCN, MYL10, NDST4, NDUFB11, NKX1-1, NLRP4, NMBR, NME8, NOX3, NUDT16, NUP50, OAZ3, ODF4, OTOF, OVCH2, OXCT2, PABIR3, PATE3, PATE4, PAX1, PAX7, PDCL2, PHF8, PKD2L1, PLCZ1, PLEKHG4, PMFBP1, PMIS2, PNMA5, POM121L12, POM121L2, PPEF1, PPP1R14B, PPP4R3C, PRM3, PRPH2, PRR19, PRR27, PRR30, PRSS37, PRSS38, PRSS51, PRSS56, PUDP, QRICH2, REDIC1, RGSL1, RHOXF1, RNASE11, RNF133, RPL10L, RPS6KA6, RSPH6A, SATL1, SAXO1, SAXO5, SCML2, SCP2D1, SEL1L2, SERPINA3, SERPINA5, SHBG, SHC4, SHOX, SLC22A16, SLC25A31, SLC25A41, SLC36A3, SLC9B1, SLCO1A2, SLCO6A1, SMCO2, SMIM23, SOX3, SPACA3, SPAM1, SPATA19, SPATA20, SPATA3, SPATA31F1, SPATA31G1, SPATA31H1, SPESP1, SPINK13, SPMIP10, SPMIP2, SPO11, SPZ1, SSMEM1, STK31, STPG2, STPG3, STPG4, STRA8, STYXL1, SUN5, SYCE1L, SYCP3, TAF7L, TBX19, TBXT, TDRD1, TDRD6, TDRD9, TECTA, TEDDM1, TEKTL1, TENT5D, TERB2, TES, TEX101, TEX11, TEX19, TEX29, TEX35, TEX36, TEX44, TEX46, TEX48, TEX51, TLE7, TMEM225, TMEM247, TPD52L3, TPPP2, TRIM42, TRIML1, TRPC5OS, TTC23L, TTC24, UBL4B, UBQLN3, UBQLNL, USP26, USP44, VSX1, VWA5B1, WDR20, WDR64, WFDC11, WFDC9, ZC2HC1B, ZC3H11D, ZNF34, ZNF541, ZNF700
Column: 12915_2020_826_MOESM6_ESM.xlsx-Sheet_1-Human_homologs
Caption: and mouse samples are summarized in Additional file 5: Table S5 and Additional file **6**  Additional file 6: Table S6. All mouse male reproductive tract-specific genes that met the criteria of identification as reproductive tract-specific in at least one male reproductive tissue or purified cell type, with the level of fold change listed under the tissue or cell if all criteria were met. The criteria of selection are as follows: FDR < 0.05; TPMrepro > 8; TPMnon-repro, max < 2. A fold change value of 0 indicates the criteria were not met for that that tissue or cell. Additional columns indicating 1.) the equivalent human ortholog gene symbols (single or multiple symbols) that exist, and 2.) if our studies identified any of these human orthologs as reproductive tract-specific in human, are included

Genes (153): ABCC12, ACRV1, ACSBG2, ACTRT1, ACTRT2, ADAD1, ADAM20, ADAM30, AKAP4, ANKRD60, BARHL2, BEND2, BPIFA3, C10orf120, C16orf95, C1orf141, C1orf185, C20orf141, C2orf78, C4orf17, C4orf51, C5orf47, C9orf153, CBY2, CCDC172, CCDC185, CCDC196, CCDC70, CCDC83, CCNB3, CIMIP4, CIMIP7, CPA5, CSTL1, CYLC1, CYLC2, DDI1, DEFB118, DEFB135, DMRTC2, DNAJB8, DRC11L, DUSP21, EFCAB3, ESX1, ETV2, FAM170A, FAM186A, FAM236A, FAM24A, FAM9A, FBXW10, FSCB, FSHR, FTHL17, GALNTL5, GARIN1B, GARIN2, GARIN3, GARIN4, GARIN5B, GK2, GLT6D1, H2AB1, H2AC1, H2AP, H2BC1, H2BW2, HMGB4, IQCF1, IQCF6, IQCM, IZUMO2, IZUMO3, KHDC1L, KIF2B, LELP1, LRRC72, LRRC74A, LYPD4, MAGEB16, MAGEB18, MAGEB5, MAGEC2, MBD3L1, MEIOSIN, MGAT4D, MS4A13, MS4A5, MYL10, NKX1-1, NT5C1B, ODF4, OR2AG1, PATE3, PATE4, PLSCR2, PMIS2, POM121L12, POM121L2, PPP4R3C, PRM3, PRR30, PRSS37, PRSS38, REDIC1, RGSL1, SATL1, SAXO1, SCP2D1, SEL1L2, SEPTIN4, SLC25A31, SLC36A3, SLCO6A1, SMIM23, SOHLH2, SPAM1, SPATA19, SPATA3, SPATA31F1, SPATA31G1, SPDYE4, SPEM3, SPO11, SPZ1, STK31, SUN5, TEDDM1, TEKTL1, TEX19, TEX35, TEX36, TEX44, TEX46, TEX48, TEX51, TEX55, TLE7, TMEM225, TMEM247, TPD52L3, TRIM42, TRIML1, TRPC5OS, TUBA3C, UBQLN3, USP26, WDR64, WFDC11, WFDC9, ZC3H11D, ZSCAN5B
Column: 12915_2020_826_MOESM6_ESM.xlsx-Sheet_1-Human_Repro_Specific

Genes (286): ACRV1, ACSBG2, ACTL7A, ACTL7B, ACTL9, ACTRT1, ACTRT2, ADAD1, ADAD2, ADAM18, ADAM2, ADAM20, ADAM29, ADAM30, AKAP4, ANKRD60, ANKRD7, ASB17, BOD1L2, BOLL, BPIFA3, BRDT, BTG4, C10orf120, C10orf53, C10orf62, C16orf82, C16orf90, C16orf95, C1orf167, C1orf185, C20orf141, C20orf173, C2orf78, C3orf22, C4orf17, C4orf51, C5orf47, C9orf153, CALR3, CATSPER4, CATSPERT, CBLL2, CBY2, CCDC172, CCDC179, CCDC182, CCDC185, CCDC196, CCDC27, CCDC42, CCDC63, CCDC70, CCDC83, CCER1, CCT8L2, CDRT15L2, CETN1, CFAP92, CFAP97D1, CIMIP4, CNBD1, CNBD2, COX7B2, CPXCR1, CSNK2A2IP, CST8, CTAGE1, CYLC1, CYLC2, DCAF4L2, DCAF8L2, DDI1, DDX4, DDX53, DKKL1, DMRTC2, DNAJB8, DRC11L, DUSP21, DYDC1, EBLN1, EFCAB5, EFCAB9, EQTN, ERICH6, ETDB, EXD1, FAM170B, FAM186A, FAM187B, FAM217A, FAM24A, FAM47B, FAM47C, FANCD2OS, FBXO24, FKBP6, FMR1NB, FOXN4, FSCB, FSCN3, FTHL17, FTMT, GALNTL5, GARIN1B, GARIN2, GARIN3, GARIN4, GARIN5B, GARIN6, GJA8, GK2, GOLGA6L2, GOT1L1, GSG1, GSTT4, H2AC1, H2AP, H2BC1, HDGFL1, HMGB4, IL13, IQCF1, IQCF2, IQCF3, IQCF6, IQCM, IRGC, IZUMO2, IZUMO3, KASH5, KCNU1, KCNV2, KCTD19, KIF2B, KIF4B, LELP1, LIN28B, LRIT1, LRRC74A, LRRD1, LRTM3, LYPD4, LYZL1, LYZL2, LYZL4, LYZL6, MAGEB6, MBD3L1, MEIG1, MEIOC, MGAT4D, MORC1, MROH2B, MS4A5, NAA11, NACA2, NUP210L, NUTM1, ODF1, ODF4, OPN5, OTUD6A, PAGE3, PAPOLB, PDHA2, PGBDF, PGK2, PLSCR2, PPP1R2C, PPP3R2, PRAME, PRKACG, PRM3, PRPS1L1, PRR30, PRSS37, PRSS54, PRSS55, PRSS58, RAD21L1, RBM46, RBMXL2, REC114, RGPD4, RNF113B, RNF148, RNF151, RNF17, SAXO1, SCP2D1, SEPTIN12, SEPTIN4, SHCBP1L, SIGLECL1, SLC22A14, SLC25A2, SLC25A31, SLC25A52, SLCO6A1, SMIM23, SOHLH2, SPACA1, SPACA7, SPAM1, SPANXB1, SPANXC, SPANXD, SPANXN4, SPANXN5, SPATA16, SPATA19, SPATA22, SPATA3, SPATA31D1, SPATA31E1, SPATA31F1, SPATA31F3, SPATA31G1, SPATS1, SPDYE4, SPEM1, SPEM2, SPEM3, SPMAP1, SPMIP3, SPMIP9, SPPL2C, SPZ1, STARD6, STK31, SUN3, SUN5, SYCP1, TBC1D21, TBC1D28, TCP11, TDRD15, TEKTL1, TENT5D, TERB1, TEX13A, TEX35, TEX36, TEX38, TEX44, TEX46, TEX47, TEX48, TEX50, TEX51, TEX55, TGIF2LX, TMCO2, TMCO5A, TMEM202, TMEM225, TMEM247, TMEM270, TMEM95, TMPRSS12, TNP2, TPD52L3, TRIM42, TRIML1, TSBP1, TSGA13, TSPYL6, TUBA3C, TXNDC2, TXNDC8, UBE2L5, UBE2U, UBQLN3, USP29, VCX, WDR87, WFDC3, XKR3, ZC3H11D, ZCCHC13, ZNF560, ZNRF4, ZPBP, ZSWIM2
Column: 12915_2020_826_MOESM9_ESM.xlsx-human_repro_developmen-Testis_combined_vs_Spermatogonia_combined_vs_Spermatocytes_vs_Spermatids
Caption: in our screen that were testis-specific were already identified by the Human Protein Atlas [**9**]  Additional file 9: Table S7. Complete cross-sample comparison identifying human and mouse reproductive tract specific genes common to two or more samples and unique to each as identified through our studies

Genes (55): ANKRD30BL, ANKRD62, ASZ1, BARHL2, BEND2, C18orf63, C1orf146, C9orf57, CCDC73, CT45A10, CT47B1, DPPA2, ESX1, EZHIP, FAM9A, FBXO47, FOXR1, GAGE2A, LUZP4, MAGEA1, MAGEA3, MAGEA4, MAGEA6, MAGEB1, MAGEB10, MAGEB3, MAGEC2, MEIOB, MEIOSIN, NPAP1, PAGE1, PAGE2, PAGE5, PASD1, PNMA6E, POM121L12, POM121L2, POTEC, PPP4R3C, PRDM9, PRSS38, RBMXL3, REDIC1, RHOXF2, SAGE1, SPO11, SSX3, TEX19, TFDP3, TOPAZ1, UTF1, VCX2, VCX3A, VCX3B, ZNF729
Column: 12915_2020_826_MOESM9_ESM.xlsx-human_repro_developmen-Unnamed_1

Genes (6): CCDC197, CPA5, GGTLC2, SLC36A3, SMIM36, TGIF2LY
Column: 12915_2020_826_MOESM9_ESM.xlsx-human_repro_developmen-Unnamed_3

Genes (33): ATXN3L, CAGE1, CCDC166, CDKL4, CIMIP7, CNGB3, CTAGE6, ELOA2, ERVW-1, ETV2, FAM47A, FBXW10, FER1L5, GLT6D1, H3-4, HEATR9, LMNTD1, LRRC72, NT5C1B, OR14A2, OR2H1, PKD2L2, RIMBP3B, SEL1L2, SPATA31A1, SPATA31D3, SULT6B1, TAF1L, TBC1D3B, TPTE2, TTLL8, ZNF479, ZP1
Column: 12915_2020_826_MOESM9_ESM.xlsx-human_repro_developmen-Unnamed_4

Genes (15): ACTL8, ANHX, CST9L, DEFB119, DEFB123, EPPIN, EPPIN-WFDC6, FOXR2, GSC2, MAGEB4, NANOS2, OOSP2, RTL9, SEPTIN14, TRPC5OS
Column: 12915_2020_826_MOESM9_ESM.xlsx-human_repro_developmen-Unnamed_5

Genes (41): ABCC12, BTBD18, CCDC175, CCNB3, CDC20B, CT55, CTCFL, DCAF8L1, GAGE1, GAGE12H, GAGE12J, GDPD4, H1-1, MAGEA10, MAGEA11, MAGEA12, MAGEA9, MAGEA9B, NKX2-4, OR3A2, PDC, POTED, POTEE, POTEF, POU4F2, POU5F2, PRDM7, PRR23A, PRR23B, PRR23C, PRSS48, PXT1, RFPL4B, RPA4, SPINT4, SSU72L6, TEX13C, TEX13D, TRIML2, VCY, ZNF99
Column: 12915_2020_826_MOESM9_ESM.xlsx-human_repro_developmen-Unnamed_8

Genes (20): C1orf141, CD200R1L, CPHXL, CRYGC, CXorf51A, GPR156, KRT25, KRTAP20-4, KRTAP5-7, MYO15A, NMS, OR52D1, PATE4, SLC35G3, SPANXN2, TAS1R1, TEDDM1, TSSK1B, WFDC11, ZIM2
Column: 12915_2020_826_MOESM9_ESM.xlsx-human_repro_developmen-Unnamed_9

Genes (16): CIMAP1A, DEFB121, DMRTA2, FAM170A, GOLGA6C, GOLGA6D, GOLGA6L1, GOLGA6L22, GOLGA6L6, NPIPB8, NUTM2F, PMIS2, RGSL1, SMIM21, SPANXN1, USP50
Column: 12915_2020_826_MOESM9_ESM.xlsx-human_repro_developmen-Unnamed_10

Genes (72): ANP32D, BRS3, C13orf42, C7orf33, DNLZ, ENO4, FIGLA, FOXI3, FSHR, GJE1, H2AC7, ISM2, KLF18, KRT26, MAGEB16, OR10A2, OR10A4, OR10A5, OR10G6, OR10S1, OR13G1, OR14K1, OR1C1, OR1J1, OR2AG1, OR2B3, OR2C3, OR2D2, OR2D3, OR2J2, OR2W1, OR3A1, OR52B6, OR52E4, OR52E5, OR52E8, OR52N2, OR6A2, OR6M1, OR6V1, OR6X1, OR8B4, OR8D4, OR9A2, PATE3, PCDHA9, PCDHGA8, PIWIL3, PRDM14, PRR23E, RFPL3, RHOXF2B, RPEL1, SSX2, SSX4B, TAS2R13, TAS2R30, TAS2R39, TAS2R46, TAS2R50, TEX13B, TLE7, TPTE, TSPY10, USP26, XAGE5, ZIM3, ZNF534, ZNF593, ZNF648, ZNF716, ZSCAN5B
Column: 12915_2020_826_MOESM9_ESM.xlsx-human_repro_developmen-Unnamed_12

Genes (16): FEZF1, GAGE13, GOLGA8F, GOLGA8G, H2BW2, MAGEA8, MAGEB17, MAGEB18, MAGEB6B, NUTM2E, OR2B6, POTEB3, RGPD1, TP53TG3D, VCY1B, ZNF709
Column: 12915_2020_826_MOESM9_ESM.xlsx-human_repro_developmen-Unnamed_13

Genes (73): ADAM7, AKNAD1, BPIFB3, C19orf67, C8orf74, CCN6, CLEC20A, CRISP1, CRYGB, CST11, CSTL1, DEFB134, DMP1, DSG4, EFCAB3, ETDA, FNDC7, FRG2C, GPX5, GRXCR2, GUCY2F, H1-8, H2AB1, HSFX2, KCNA10, KHDC1L, KRT85, KRTAP10-6, LCN1, LIN28A, LRRC3C, MAGEB5, MMP20, MROH7, MS4A13, NBPF6, NEBL, NKX1-1, OR10J1, OR2H2, OR5AC2, OR6B2, OR7E24, OR8B2, OR8B3, OR8G5, PRAMEF11, PRAMEF2, RIMBP3C, RSPH10B, RSPH10B2, SATL1, SCGB1D4, SIX3, SLC35G5, SMIM9, SPANXA1, SPANXA2, SPATA21, SPATA31A3, SPATA31A6, SPATA31D4, SPATS1, TBC1D3F, TBC1D3K, TMEM191C, TMPRSS7, VN1R2, WDR64, ZFP42, ZNF679, ZNF705B, ZNF705G
Column: 12915_2020_826_MOESM9_ESM.xlsx-human_repro_developmen-Unnamed_14

Genes (302): ACRV1, ACSBG2, ACTL7A, ACTL7B, ACTL9, ACTRT2, ADAD1, ADAD2, ADAM18, ADAM2, ADAM20, ADAM29, ADAM30, AKAP4, ANKRD30BL, ANKRD7, ASB17, ASZ1, BARHL2, BEND2, BOD1L2, BOLL, BPIFA3, BRDT, BTG4, C10orf120, C10orf53, C10orf62, C16orf82, C16orf90, C18orf63, C1orf146, C1orf185, C20orf141, C2orf78, C3orf22, C4orf17, C5orf47, C9orf153, C9orf57, CALR3, CATSPERT, CBLL2, CBY2, CCDC172, CCDC179, CCDC182, CCDC185, CCDC196, CCDC42, CCDC63, CCDC70, CCDC73, CCDC83, CCER1, CCT8L2, CETN1, CFAP92, CFAP97D1, CIMIP4, COX7B2, CPXCR1, CSNK2A2IP, CST8, CST9L, CT47B1, CTAGE1, CYLC1, CYLC2, DCAF4L2, DCAF8L2, DDI1, DDX4, DDX53, DEFB119, DEFB123, DKKL1, DMRTC2, DNAJB8, DPPA2, DUSP21, DYDC1, EFCAB5, EFCAB9, EPPIN, EQTN, ERICH6, ESX1, ETDB, EXD1, EZHIP, FAM170B, FAM186A, FAM187B, FAM217A, FAM236A, FAM24A, FAM47B, FAM9A, FANCD2OS, FBXO47, FKBP6, FMR1NB, FSCB, FSCN3, FTMT, GAGE2A, GARIN1B, GARIN2, GARIN3, GARIN4, GARIN5B, GARIN6, GJA8, GK2, GOLGA6L2, GOT1L1, GSG1, H2AC1, H2AP, H2BC1, HDGFL1, HMGB4, IL13, IL5, IQCF1, IQCF2, IQCF3, IQCF6, IRGC, IZUMO2, IZUMO3, KASH5, KCNU1, KCNV2, KCTD19, KIF2B, KIF4B, LELP1, LRRD1, LRTM3, LUZP4, LYPD4, LYZL1, LYZL2, LYZL4, LYZL6, MAGEA1, MAGEB1, MAGEB3, MAGEB4, MAGEC2, MBD3L1, MEIG1, MEIOB, MEIOC, MEIOSIN, MGAT4D, MORC1, MROH2B, MS4A5, NAA11, NACA2, NPAP1, NUP210L, NUTM1, ODF1, ODF4, OOSP2, OTUD6A, PAGE1, PAGE2, PAGE5, PAPOLB, PASD1, PDHA2, PGBDF, PGK2, PNMA6E, POM121L12, POM121L2, PPP1R2C, PPP3R2, PPP4R3C, PRAME, PRDM9, PRKACG, PRM3, PRPS1L1, PRR30, PRSS37, PRSS54, PRSS55, PRSS58, RAD21L1, RBM46, RBMXL2, REC114, REDIC1, RGPD4, RHOXF2, RNF113B, RNF148, RNF151, RNF17, RTL9, SAXO1, SCP2D1, SEPTIN12, SEPTIN14, SEPTIN4, SHCBP1L, SIGLECL1, SLC25A2, SLC25A31, SLC25A52, SLCO6A1, SOHLH2, SPACA1, SPACA7, SPANXB1, SPANXD, SPANXN4, SPANXN5, SPATA16, SPATA19, SPATA22, SPATA3, SPATA31D1, SPATA31E1, SPATA31F1, SPATA31F3, SPATA31G1, SPATS1, SPEM1, SPEM2, SPEM3, SPMAP1, SPMIP3, SPMIP9, SPO11, SPPL2C, SPZ1, SSX3, STARD6, STK31, SUN3, SUN5, SYCP1, TBC1D21, TCP11, TEKTL1, TENT5D, TERB1, TEX13A, TEX19, TEX35, TEX36, TEX38, TEX44, TEX46, TEX47, TEX48, TEX50, TEX55, TFDP3, TGIF2LX, TGIF2LY, TMCO2, TMCO5A, TMEM202, TMEM225, TMEM247, TMEM270, TMPRSS12, TNP2, TOPAZ1, TPD52L3, TRIM42, TRIML1, TRPC5OS, TSBP1, TSGA13, TSPYL6, TUBA3C, TXNDC2, UBE2L5, UBE2U, UBQLN3, USP29, VCX, VCX3A, VCX3B, WDR87, XKR3, ZC3H11D, ZCCHC13, ZNF560, ZNF729, ZNRF4, ZPBP, ZSWIM2
Column: 12915_2020_826_MOESM9_ESM.xlsx-Testis_vs_Testis_HPA-Testis_vs_Testis_HPA

Genes (6): ANKRD20A1, ANKRD62, GGTLC2, IQCM, POTEC, UTF1
Column: 12915_2020_826_MOESM9_ESM.xlsx-Testis_vs_Testis_HPA-Unnamed_1

Genes (58): ACTL8, ACTRT1, ANHX, ANKRD60, C16orf95, C1orf167, C20orf173, C4orf51, CATSPER4, CCDC197, CCDC27, CDRT15L2, CNBD1, CNBD2, CPA5, CT45A10, DRC11L, EBLN1, EPPIN-WFDC6, FAM47C, FBXO24, FOXN4, FOXR1, FOXR2, FTHL17, GALNTL5, GSC2, GSTT4, LIN28B, LRIT1, LRRC74A, MAGEA3, MAGEA4, MAGEA6, MAGEB10, MAGEB6, NANOS2, OBP2B, OPN5, PAGE3, PLSCR2, PRSS38, RBMXL3, SAGE1, SLC22A14, SLC36A3, SMIM23, SMIM36, SPAM1, SPANXC, SPDYE4, TBC1D28, TDRD15, TEX51, TMEM95, TXNDC8, VCX2, WFDC3
Column: 12915_2020_826_MOESM9_ESM.xlsx-Testis_vs_Testis_HPA-Unnamed_2

Genes (35): ACRV1, ACTL7A, ACTRT2, AKAP4, BOD1L2, C10orf62, C16orf82, CCDC70, CST9L, DEFB119, DEFB123, EPPIN, EPPIN-WFDC6, FAM187B, HMGB4, KIF2B, LELP1, LRTM3, MAGEB3, MAGEB4, ODF1, PGBDF, PGK2, PNMA6E, PPP1R2C, PRAME, PRM3, SPANXB1, SPEM1, SPEM2, SPMIP9, SPZ1, TEX44, TPD52L3, UBQLN3
Column: 12915_2020_826_MOESM9_ESM.xlsx-HumanTestis_combined-HumanTestis_combined_vs_Human_Epididymis_combined

Genes (331): ACSBG2, ACTL7B, ACTL8, ACTL9, ACTRT1, ADAD1, ADAD2, ADAM18, ADAM2, ADAM20, ADAM29, ADAM30, ANHX, ANKRD20A1, ANKRD30BL, ANKRD60, ANKRD62, ANKRD7, ASB17, ASZ1, BARHL2, BEND2, BOLL, BPIFA3, BRDT, BTG4, C10orf120, C10orf53, C16orf90, C16orf95, C18orf63, C1orf146, C1orf167, C1orf185, C20orf141, C20orf173, C2orf78, C3orf22, C4orf17, C4orf51, C5orf47, C9orf153, C9orf57, CALR3, CATSPER4, CATSPERT, CBLL2, CBY2, CCDC172, CCDC179, CCDC182, CCDC185, CCDC196, CCDC197, CCDC27, CCDC42, CCDC63, CCDC73, CCDC83, CCER1, CCT8L2, CDRT15L2, CETN1, CFAP92, CFAP97D1, CIMIP4, CNBD1, CNBD2, COX7B2, CPA5, CPXCR1, CSNK2A2IP, CST8, CT45A10, CT47B1, CTAGE1, CYLC1, CYLC2, DCAF4L2, DCAF8L2, DDI1, DDX4, DDX53, DKKL1, DMRTC2, DNAJB8, DPPA2, DRC11L, DUSP21, DYDC1, EBLN1, EFCAB5, EFCAB9, EQTN, ERICH6, ESX1, ETDB, EXD1, EZHIP, FAM170B, FAM186A, FAM217A, FAM236A, FAM24A, FAM47B, FAM47C, FAM9A, FANCD2OS, FBXO24, FBXO47, FKBP6, FMR1NB, FOXN4, FOXR1, FOXR2, FSCB, FSCN3, FTHL17, FTMT, GAGE2A, GALNTL5, GARIN1B, GARIN2, GARIN3, GARIN4, GARIN5B, GARIN6, GGTLC2, GJA8, GK2, GOLGA6L2, GOT1L1, GSC2, GSG1, GSTT4, H2AC1, H2AP, H2BC1, HDGFL1, IL13, IL5, IQCF1, IQCF2, IQCF3, IQCF6, IQCM, IRGC, IZUMO2, IZUMO3, KASH5, KCNU1, KCNV2, KCTD19, KIF4B, LIN28B, LRIT1, LRRC74A, LRRD1, LUZP4, LYPD4, LYZL1, LYZL2, LYZL4, LYZL6, MAGEA1, MAGEA3, MAGEA4, MAGEA6, MAGEB1, MAGEB10, MAGEB6, MAGEC2, MBD3L1, MEIG1, MEIOB, MEIOC, MEIOSIN, MGAT4D, MORC1, MROH2B, MS4A5, NAA11, NACA2, NANOS2, NPAP1, NUP210L, NUTM1, OBP2B, ODF4, OOSP2, OPN5, OTUD6A, PAGE1, PAGE2, PAGE3, PAGE5, PAPOLB, PASD1, PDHA2, PLSCR2, POM121L12, POM121L2, POTEC, PPP3R2, PPP4R3C, PRDM9, PRKACG, PRPS1L1, PRR30, PRSS37, PRSS38, PRSS54, PRSS55, PRSS58, RAD21L1, RBM46, RBMXL2, RBMXL3, REC114, REDIC1, RGPD4, RHOXF2, RNF113B, RNF148, RNF151, RNF17, RTL9, SAGE1, SAXO1, SCP2D1, SEPTIN12, SEPTIN14, SEPTIN4, SHCBP1L, SIGLECL1, SLC22A14, SLC25A2, SLC25A31, SLC25A52, SLC36A3, SLCO6A1, SMIM23, SMIM36, SOHLH2, SPACA1, SPACA7, SPAM1, SPANXC, SPANXD, SPANXN4, SPANXN5, SPATA16, SPATA19, SPATA22, SPATA3, SPATA31D1, SPATA31E1, SPATA31F1, SPATA31F3, SPATA31G1, SPATS1, SPDYE4, SPEM3, SPMAP1, SPMIP3, SPO11, SPPL2C, SSX3, STARD6, STK31, SUN3, SUN5, SYCP1, TBC1D21, TBC1D28, TCP11, TDRD15, TEKTL1, TENT5D, TERB1, TEX13A, TEX19, TEX35, TEX36, TEX38, TEX46, TEX47, TEX48, TEX50, TEX51, TEX55, TFDP3, TGIF2LX, TGIF2LY, TMCO2, TMCO5A, TMEM202, TMEM225, TMEM247, TMEM270, TMEM95, TMPRSS12, TNP2, TOPAZ1, TRIM42, TRIML1, TRPC5OS, TSBP1, TSGA13, TSPYL6, TUBA3C, TXNDC2, TXNDC8, UBE2L5, UBE2U, USP29, UTF1, VCX, VCX2, VCX3A, VCX3B, WDR87, WFDC3, XKR3, ZC3H11D, ZCCHC13, ZNF560, ZNF729, ZNRF4, ZPBP, ZSWIM2
Column: 12915_2020_826_MOESM9_ESM.xlsx-HumanTestis_combined-Unnamed_1

Genes (53): ACTBL2, ADAM7, ASMT, BRS3, BSPH1, CCNB3, CRISP1, CST11, CST9, DEFB104A, DEFB104B, DEFB105A, DEFB105B, DEFB106A, DEFB106B, DEFB107A, DEFB107B, DEFB108B, DEFB110, DEFB112, DEFB113, DEFB114, DEFB118, DEFB121, DEFB125, DEFB126, DEFB127, DEFB128, DEFB129, DEFB134, DEFB135, DEFB136, EDDM3B, ELSPBP1, GPX5, KRT71, KRTAP2-3, MAGEA11, MYL10, PATE1, PATE3, PATE4, RNASE9, SCGB1D1, SCGB1D4, SPAG11A, SPAG11B, SPINT3, SPINT4, TEDDM1, WFDC10A, WFDC11, WFDC9
Column: 12915_2020_826_MOESM9_ESM.xlsx-HumanTestis_combined-Unnamed_2

Genes (33): ADAM7, BRS3, BSPH1, CST11, CST9, CST9L, DEFB107A, DEFB107B, DEFB108B, DEFB110, DEFB113, DEFB114, DEFB118, DEFB119, DEFB121, DEFB123, DEFB126, DEFB127, DEFB128, DEFB129, ELSPBP1, EPPIN, GPX5, LELP1, PATE1, PATE4, SCGB1D4, SPAG11A, SPAG11B, TEDDM1, WFDC10A, WFDC11, WFDC9
Column: 12915_2020_826_MOESM9_ESM.xlsx-Caput_vs_Caput_Browne-Caput_vs_Caput_Browne

Genes (19): BOD1L2, C10orf62, CRISP1, DEFB104A, DEFB104B, DEFB105A, DEFB105B, DEFB106A, DEFB106B, DEFB112, DEFB134, DEFB135, EDDM3B, EPPIN-WFDC6, MAGEB3, MAGEB4, ODF1, PATE3, SPINT4
Column: 12915_2020_826_MOESM9_ESM.xlsx-Caput_vs_Caput_Browne-Unnamed_1

Genes (54): ACRV1, ACTL7A, ACTRT2, ADAM7, BOD1L2, BRS3, BSPH1, C10orf62, C16orf82, CRISP1, DEFB110, DEFB112, DEFB113, DEFB114, DEFB118, DEFB119, DEFB125, DEFB126, DEFB127, DEFB128, DEFB129, DEFB134, DEFB135, DEFB136, EDDM3B, ELSPBP1, EPPIN, EPPIN-WFDC6, FAM187B, GPX5, HMGB4, LELP1, MAGEA11, MAGEB3, MAGEB4, ODF1, PATE1, PATE3, PATE4, PGBDF, PGK2, PRAME, RNASE9, SCGB1D4, SPAG11A, SPAG11B, SPEM2, SPINT3, SPINT4, TEDDM1, TEX44, WFDC10A, WFDC11, WFDC9
Column: 12915_2020_826_MOESM9_ESM.xlsx-Corpus_vs_Corpus_Browne-Corpus_vs_Corpus_Browne

Genes (19): AKAP4, CCDC70, DEFB104A, DEFB104B, DEFB105A, DEFB105B, DEFB106A, DEFB106B, DEFB107A, DEFB107B, KIF2B, LRTM3, SCGB1D1, SPANXB1, SPEM1, SPMIP9, SPZ1, TPD52L3, UBQLN3
Column: 12915_2020_826_MOESM9_ESM.xlsx-Corpus_vs_Corpus_Browne-Unnamed_1

Genes (11): ASMT, CCNB3, CST11, CST9L, DEFB108B, DEFB121, DEFB123, KRT71, PNMA6E, PPP1R2C, PRM3
Column: 12915_2020_826_MOESM9_ESM.xlsx-Corpus_vs_Corpus_Browne-Unnamed_2

Paper: PMC7436996 (part 4 of 4)
